Source: Rummagene, which extracts columns of genes from supplementary tables. Genes are given as human symbols even where the study used another organism, and not in the table's order.

Genes (16): CD14, CLDN1, CLDN4, CMTM6, ERC1, IFNG, IGFBP3, IGFBP5, IL10, IL6, JAM2, MRPL39, OCLN, TJP1, TLR2, TLR4
Column: Data_Sheet_1.docx-3-Gene
Caption: data presented in this paper. Sample information of the selected cows is presented in **Supplementary Table S1**  Click here for additional data file

Paper: PMC10321773
